Gene lists read by software from the paper's tables and supplementary files (Rummagene). Names were converted to human gene symbols, whatever the organism studied; row order is not kept.

Genes (8): ATP5PF, F10, F2, F3, F5, F7, F8, F9
Column: 41467_2022_Article_33307.nxml--Unnamed_0
Caption: β-arrestin2 conformational change biosensors were created on the basis of constructs described in ref. **1**  Insertion sites for FIAsH-bindingF1F2F3F4F5F6F7F8F9F10

Paper: PMC9512828
